Paper: PMC7081269
Source: Rummagene, which extracts columns of genes from supplementary tables. Genes are given as human symbols even where the study used another organism, and not in the table's order.

Column: 41598_2020_Article_59605.nxml--Seed; 41598_2020_Article_59605.nxml--Module_Seed
Caption: validated modules (seven modules), the minimum, maximum, median, and average scores were calculated (Table **2**)  Module relevance to COAD in terms of Random walk scoresUSF1YY1JUNEGR1SP1MXI1E2F1All Genes
Genes (7): E2F1, EGR1, JUN, MXI1, SP1, USF1, YY1
